Paper: PMC9258151
Gene lists read by software from the paper's tables and supplementary files (Rummagene). Names were converted to human gene symbols, whatever the organism studied; row order is not kept.

Column: 12957_2022_Article_2664.nxml--Gene
Caption: lesion was subjected to next-generation sequencing (NGS) using a 642-gene panel (supplementary material Table S**1**)  Gene variants in metastatic tissues of the case from our centerCHEK2GATA1TERTSTAG2KDM6AERCC2ARID1APIK3CACDH1INHBASF3B1SPENNOTCH3PCBP1FAT4IRS2IPO7ACVR2ACDK12TBX3ERCC3VTCN1KIF5BTXNDC8MALT1BICC1MYCLZNF521PTPRKTACC3PREX2MUC17KMT2CDDX5ARATRXFGFR3EGFRMYCNFGFR1CDKN2ACDKN2B
Genes (42): FAT4 ARID1A CDKN2A MUC17 PTPRK PREX2 PIK3CA KIF5B CDKN2B CDH1 BICC1 IPO7 INHBA MALT1 EGFR ERCC2 CHEK2 FGFR3 STAG2 KMT2C SPEN ACVR2A KDM6A ERCC3 PCBP1 TBX3 GATA1 TERT VTCN1 DDX5 TXNDC8 ZNF521 CDK12 ATRX IRS2 MYCL MYCN SF3B1 AR FGFR1 TACC3 NOTCH3
